Paper: PMC9519737
Source: Rummagene, which extracts columns of genes from supplementary tables. Genes are given as human symbols even where the study used another organism, and not in the table's order.

Column: 41598_2022_20632_MOESM1_ESM.docx-6-Algorithm
Caption: The Top-1/3 accuracies were 39.2%/67.2% (RD), 54.5%/77.6% (SNU), 64.0%/84.1% (Edinburgh), and 46.5%/66.8% (TeleDerm) (Table **S2**)  Supplementary Information 1
Genes (5): GP6, GP5, GP2, GTPBP1, CD36
